Source: Rummagene, which extracts columns of genes from supplementary tables. Genes are given as human symbols even where the study used another organism, and not in the table's order.

Genes (5): CCR4 SERPINE1 MAX CXCL10 XCR1
Column: bctt-17-79.nxml-Table_3-Adipokin

Genes (9): CXCL13 FYN CCL17 CCR4 FN1 CX3CL1 MAX CCR3 CDKN2B
Column: bctt-17-79.nxml-Table_4-Gene_name

Genes (7): CMTM1 FASLG CDH1 CCL3 SPP1 CCRL2 XCR1
Column: bctt-17-79.nxml-Table_4-Gene_name_1

Genes (11): CCR4 TNF CXCL10 CCR3 IGF1 XCR1 CCL17 CMTM1 KDR CCL2 ITGB3
Column: bctt-17-79.nxml-Table_5-Gene_name

Genes (6): CXCL14 CXCL5 MAX XCR1 CCL27 CSF3
Column: bctt-17-79.nxml-Table_5-Gene_name_1

Genes (7): CXCL10 KDR LEF1 CCL17 CCL2 CCR4 CCL25
Column: bctt-17-79.nxml-Table_6-Gene_name

Genes (6): CDH1 LEF1 IL12B CCL25 CCL27 WNT1
Column: bctt-17-79.nxml-Table_6-Gene_name_1

Genes (10): CXCL13 CCL17 CXCL10 TYMP IL6 TNF FN1 MAX BCL2 XCR1
Column: bctt-17-79.nxml-Table_7-Gene_name

Genes (12): IL12B FGF2 CCL27 IL16 CMTM1 CXCL6 FASLG FAS TLR2 SPP1 CSF2 MAX
Column: bctt-17-79.nxml-Table_7-Gene_name_1

Genes (6): CXCL10 SERPINE1 TNF VEGFA IL6 IL7
Column: bctt-17-79.nxml-Table_9-Protein

Paper: PMC11776935
